Paper: PMC3853027
Source: Rummagene, which extracts columns of genes from supplementary tables. Genes are given as human symbols even where the study used another organism, and not in the table's order.

Column: 1479-5876-11-215-S2.docx-0-GAPDH
Caption: were synthesized by Takara Inc., Dalian, China. Primer sequences were listed in Additional file **2**  Additional file 2: Table S1Primers used in Real-Time PCR  Click here for file
Genes (13): CTLA4 CXCR5 CXCL11 CXCL10 CXCR3 TBX21 CXCL9 STAT4 STAT6 IL10 CD274 IL4 CXCL13
